Paper: PMC3166655
Source: Rummagene, which extracts columns of genes from supplementary tables. Genes are given as human symbols even where the study used another organism, and not in the table's order.

Column: bph0163-1679-SD5.doc-0-Reel_Supplementary_table_S3
Caption: with inhibitors of ERK1/2, p38 or JNK MAP kinases for the final 48 h (**Table S3**)
Genes (13): MMP1, MMP10, MMP12, MMP14, MMP2, MMP7, MMP8, MMP9, MT-CO1, MT-CO2, TIMP1, TIMP2, TIMP3
